Source: Rummagene, which extracts columns of genes from supplementary tables. Genes are given as human symbols even where the study used another organism, and not in the table's order.

Genes (5): AKT1, ALOX5, MAPK13, STAT1, TLR4
Column: ijms-26-06240.nxml-Table_5-Gene

Genes (28): AKT1, ALOX5, BAX, CCL11, CCL17, CCL5, CDH1, COL5A1, CXCR3, IL10, IL12A, IL12B, IL13RA1, IL17A, IL4R, MAPK13, MMP9, MUC5B, NFATC1, PTGER2, RELA, SMAD3, STAT1, TGFB1, TLR2, TLR4, TLR5, VCAN
Column: ijms-26-06240.nxml-Table_6-Gene

Paper: PMC12249927
